Paper: PMC8666411
Gene lists read by software from the paper's tables and supplementary files (Rummagene). Names were converted to human gene symbols, whatever the organism studied; row order is not kept.

Column: 10815_2021_2314_MOESM3_ESM.xlsx-Sheet1-Unnamed_2
Caption: replicate was run through LC-MS/MS three times. Two hundred forty-four proteins were identified (Table **S1**)  (XLSX 30 kb)
Genes (237): LRRC37A2, CCT3, MOGS, CCT2, ARF1, TMEM89, CAPZB, AHCY, DYNC1H1, VARS1, PFKP, UQCR10, CHID1, DPY19L2, REEP6, DCXR, ACLY, AKAP3, CS, CALR, DNAJA4, H3-4, EPRS1, GNL1, CLTC, TBL2, DARS1, CUL3, IPO4, USO1, ACSL6, PHGDH, MTCH2, GNPNAT1, DPP4, EIF4A1, CCT7, RPN1, HSP90AA1, DLD, KPNA2, GPX4, ATP5F1C, GPI, DNAJA2, PRDX6, SPACA1, ACE, RNH1, DLAT, RUVBL2, FARSB, PYGB, SPACDR, RAN, COL1A1, CPT1B, OXCT1, ACO2, GOT2, ARMC12, ERLIN2, RDH11, EEF1A1, SDHA, FH, PDIA4, IQGAP2, PIP, ME2, FKBP4, CCT5, DDX39A, APMAP, ALDOC, ALDOA, TKTL2, PRKACB, NUP93, ACTN1, DNPEP, SCCPDH, TCP1, CLGN, CFL1, PGD, TUBB4B, DPCD, ECHS1, LRRC37B, HNRNPM, ZPBP, LANCL1, PCBP2, CYC1, PHB2, ZPBP2, ACAT1, SLC25A31, TMED10, PDHA2, HBB, SH3GLB1, DPEP3, HRG, SSBP1, IPO5, UQCRC2, REEP5, DDX3Y, GSTP1, TKTL1, LDHC, VDAC2, RUVBL1, KPNB1, RAB2A, CAND1, GANAB, SLC25A10, DHRS7, LDHA, RPN2, DHRS7B, CRISP1, TEKT3, PDCD6IP, EEF2, ACADM, CCT6A, TPP2, MPST, PRMT5, IZUMO4, GFPT1, SUCLA2, PDIA3, LDHAL6B, RAB11A, EZR, ACR, GK2, DECR1, GSTM3, PPP1CC, HADHA, PEX11B, ODF1, PGAM2, ATP5PO, COX4I1, APRT, SEC22B, ACRBP, P4HB, TSN, PGK1, SLC25A5, PABPC1, EPHX2, CABYR, ATP5F1A, PHB1, HSPA1B, EIF3L, PPP2R1A, CBR1, PGK2, ODF2, PDIA6, ABHD16A, CISD1, FN1, COPG1, ACTR1B, CBY2, HNRNPK, PGM3, SLC25A11, PRKAR2A, PCBP1, ROPN1, NSF, PRKAR1A, TMED4, VDAC3, MYO6, IDH1, FASN, ARF4, LACTB2, AKAP4, SERPINA5, PLPP1, APCS, UBA1, ACADS, UQCRC1, CCT4, GAPDHS, GGH, PEX11G, CLIC1, ATP5F1B, PAICS, RNPEP, OGDH, ROPN1B, AARS1, CANX, PDHB, HYOU1, TMX4, PRDX4, LAP3, VCP, VDAC1, CYB5R3, CCT8, ACSL1, PPIB, AARSD1, PFN1, RAB1A, IL4I1, ECH1, PRDX1, RARS1, LCP1, MDH2, CA4, ACP3, CKB, RACK1, FMR1NB, ANPEP, HADHB
